Paper: PMC10552644
Source: Rummagene, which extracts columns of genes from supplementary tables. Genes are given as human symbols even where the study used another organism, and not in the table's order.

Column: fimmu-14-1212981.nxml--Gene_name
Caption: mechanisms within each cluster with a cross-validated balanced accuracy of at least 0.8 ( **Table 4**)  Psoriasis effectors that best classify the patients in each clusterC1ITGB1ITGAEITGA1KDRS100A9ITGB7ERAP1IL4DEFB4AFLT4CXCL8FLT1IL18CCL20ICAM1PPARDIFNA2DEFB103ATHBS1EFNA1
Genes (20): CXCL8, ITGAE, DEFB4A, CCL20, S100A9, ITGA1, DEFB103A, IL4, EFNA1, THBS1, ICAM1, FLT1, FLT4, IL18, IFNA2, PPARD, ITGB1, ERAP1, KDR, ITGB7

Column: Table_1.xlsx-A-Unnamed_1
Caption: text to identify the main pathophysiological processes described as being involved in psoriasis ( **Supplementary Table A**)  Table 1.XLSX  Click here for additional data file
Genes (89): CCHCR1, HIF1A, PPARA, ANGPT1, HRNR, KRT1, ITGAV, IL1B, JUNB, KRT17, CASP14, IL6, ICAM1, ITGB7, IL15, PPARD, NOTCH1, EGFR, IL4, HBEGF, AREG, NOS2, ITGB1, TLR7, CARD14, IL36A, STAT1, IL6R, YAP1, IL36B, THBS1, CDSN, CDH13, CXCL8, EFNA1, WNT5A, REG3A, IL12B, FGF10, GRHL2, FOXP3, VEGFA, PPARG, IL12A, TGFB1, IL22, IL23A, TLR9, ANGPT2, PIM1, S100A9, EREG, CXCL1, RUNX3, MMP9, S100A7, PSAP, FGF2, IL17F, LCN2, IL18, CD1D, LCE3C, ITGA1, ERAP1, VCAM1, CCL20, IL36G, KRT16, DSC1, ITGB3, IFNG, KRT10, TLR8, IL9, PI3, IL6ST, LCE3B, TGFA, ITGAE, VHL, IL26, IL17A, IVL, S100A12, HLA-C, CXCR3, STAT3, CXCL2

Column: Table_1.xlsx-B-Unnamed_2
Caption: text to identify the main pathophysiological processes described as being involved in psoriasis ( **Supplementary Table A**)  Table 1.XLSX  Click here for additional data file
Genes (56): GPR82, HSPD1, EP400, RBBP9, PTGS1, SORT1, YOD1, C1S, ERBB3, FMO4, STS, GPC1, CRTC3, ATP6V0A1, RNASE7, AP5B1, BCOR, GRB10, LAMP1, LYPD5, RANGAP1, PTP4A3, TRMT2B, AP1S1, DIDO1, SPPL3, EDEM3, USP42, TMEM86A, B3GALNT2, WIPI2, CHRNA9, HIVEP3, LRRC8B, NAV1, IL36R, ASXL1, MACF1, PLEKHA2, LRRFIP1, CC2D2B, TCP11L2, CAPN2, EXOC5, SNAPC4, SF3A2, MFAP3, GRB2, AMER1, CABIN1, ICMT, F2RL1, MOCS1, RNF145, MPL, TRAPPC10
